Gene lists read by software from the paper's tables and supplementary files (Rummagene). Names were converted to human gene symbols, whatever the organism studied; row order is not kept.

Genes (133): ACTB, ANXA11, AOAH, APBB1IP, ARF6, ARHGAP45, ARID5B, ARL6IP4, ARPC2, ARPC5L, ATP5ME, ATP6V0C, BCLAF1, BTG2, CCNH, CCNI, CCNL1, CD69, CD8A, CD99, CDK2AP2, CEMIP2, CNOT6L, COTL1, COX5A, CXCR4, CYBA, CYCS, DDIT4, DDX3X, DDX5, DNAJB1, DPP7, DUSP2, EIF3F, EZR, FCMR, FKBP8, FOXP1, FTH1, FYN, GIMAP1, GIMAP7, GUK1, GYPC, H1-10, H1-4, H4C3, HMGN1, HNRNPU, IDI1, IER2, IL10RA, ISCU, ISG20, ITM2A, ITM2B, JAK1, JTB, JUN, KHDRBS1, KLF2, KLF6, KTN1, LEPROTL1, LIMD2, LIME1, LITAF, LY6E, MATK, MZT2A, MZT2B, NDUFB1, NHERF1, NOP53, PABPC1, PAXX, PCBP2, PDE4B, PDIA3, PFN1, PIK3R1, PNRC1, PPDPF, PPP2R5C, PTP4A2, PTPRCAP, PYURF, RAC1, RASAL3, RBM39, REL, REX1BD, RGS1, RNASET2, RNF125, RPL13, RPL27A, RPL36A, RPL41, RPS10, RPS2, RPS26, RPS29, RPS4X, RPS4Y1, RPS9, RUNX3, S100A10, SAMSN1, SELL, SERP1, SF3B1, SFPQ, SMCHD1, SMDT1, SNX3, SQSTM1, SRGN, SRSF5, STK17A, SYTL3, TBC1D10C, TNFAIP3, TRIR, TSC22D3, UBC, UBE2D2, VAMP2, VIM, XBP1, YBX1, ZFP36L2
Column: Table_2.xlsx-CD8_T-gene
Caption: cells, CD4+ T cell, dendritic cells (DCs), NK, and Mac ( Figure 3A ; **Table S2**)  Click here for additional data file

Genes (122): ACTB, ANXA11, APBB1IP, ARF6, ARHGAP15, ARHGAP45, ARID5B, ARL6IP4, ATP5F1D, ATP5ME, ATP5PO, ATP6V0C, BCLAF1, BTG2, CCDC85B, CCNI, CCNL1, CD6, CD69, CD99, CDC25B, CDK2AP2, CENPC, CISH, COTL1, COX5A, CXCR4, CYBA, CYTIP, DDX3X, DEF6, DNAJB1, DPP7, DUT, FCMR, FKBP8, FTH1, GIMAP1, GNB2, GUK1, H1-10, H4C3, HMGN1, IER2, IMP3, ISCU, ITM2A, ITM2B, JAK1, JTB, JUN, KHDRBS1, KLF2, KLRB1, LEPROTL1, LIME1, LRP10, LY6E, MCL1, MZT2A, MZT2B, NDUFA3, NDUFB1, NDUFB10, NHERF1, NME3, NOP53, OXNAD1, PABPC1, PAXX, PCBP2, PDIA3, PFN1, PNRC1, PPDPF, PTP4A2, PTPRCAP, PYURF, RAC1, RALY, RASAL3, RASSF5, RBM3, RBM39, REX1BD, RHOF, RPL27A, RPL36A, RPL41, RPS10, RPS2, RPS26, RPS29, RPS4X, RPS4Y1, RPS9, S100A10, S1PR4, SAMSN1, SERP1, SF3B1, SFPQ, SMCHD1, SMDT1, SRGN, SRSF5, STK4, SYTL1, TBC1D10C, TMC8, TNFAIP3, TRADD, TRIR, TSC22D3, TXNIP, UBC, USP15, VIM, WAS, YBX1, ZFP36, ZFP36L2
Column: Table_2.xlsx-CD4_T-gene
Caption: cells, CD4+ T cell, dendritic cells (DCs), NK, and Mac ( Figure 3A ; **Table S2**)  Click here for additional data file

Genes (29): ABHD12, COTL1, FAM50A, FHL3, GNB2, GRINA, HLA-DRB5, IFNGR2, KDELR2, KLF4, KRT10, LGALS2, LRMDA, MAP3K8, MSRA, NENF, PPP1R15A, RAC1, RPL13A, RPL27A, RPL39, RPL41, RPL8, RPS26, RPS4X, RPS4Y1, TIPARP, YWHAH, ZYX
Column: Table_2.xlsx-DC-gene
Caption: cells, CD4+ T cell, dendritic cells (DCs), NK, and Mac ( Figure 3A ; **Table S2**)  Click here for additional data file

Genes (11): CD3E, CD96, KLF2, RAC1, RPL41, RPS18, RPS26, RPS4Y1, RPS6, RPS9, TMIGD2
Column: Table_2.xlsx-NK-gene
Caption: cells, CD4+ T cell, dendritic cells (DCs), NK, and Mac ( Figure 3A ; **Table S2**)  Click here for additional data file

Genes (10): ATP5F1D, COTL1, DBI, GNB2, HLA-DRB5, PTMS, RAC1, RPS26, RPS4Y1, YWHAH
Column: Table_2.xlsx-Mac-gene
Caption: cells, CD4+ T cell, dendritic cells (DCs), NK, and Mac ( Figure 3A ; **Table S2**)  Click here for additional data file

Genes (73): AHNAK, ARF1, ARGLU1, ARHGEF1, ATP2B4, ATP5F1B, ATP5ME, ATP5MJ, C11orf98, CALCOCO2, CALM2, CD96, CDC37, CNN2, COPS5, CPNE1, CXCR3, CYTH4, DDIT3, DYNLL1, EOMES, FGFR1OP2, FYB1, G6PD, GABARAPL2, GNAI2, GTF2A2, H2AJ, HNRNPU, IAH1, JUNB, KDELR1, KLRC1, KLRC3, LAMTOR2, LNPEP, MACF1, MDH1, MYH9, N4BP2L2, NARF, NDUFA10, NDUFB1, NOP58, PCM1, PDAP1, PGAM1, POLR2G, PRF1, RAC1, RAC2, RSRP1, RTF1, SELENOW, SLC20A1, SLC3A2, SMG1, SP110, SPINK2, STK38, TMBIM6, TNFSF10, UBE2D2, UGP2, UQCRC2, VPS36, YPEL5, YTHDC1, YWHAQ, YWHAZ, ZAP70, ZNF600, ZNF706
Column: Table_3.xlsx-RAC1_highvslow_deg_sig-gene
Caption: enriched in SN development, neural nucleus development, and midbrain development ( Figure 4D ; **Table S3**)  Click here for additional data file

Paper: PMC9532252
